Paper: PMC5902897
Gene lists read by software from the paper's tables and supplementary files (Rummagene). Names were converted to human gene symbols, whatever the organism studied; row order is not kept.

Column: jrd-64-101.nxml--Genes
Caption: these assays, which were designed with Primer5.0 software (Premier company, Canada), are listed in **Table 1**  Primers used in this studyβ-actinReverse 5‘CCACGTTCCGTGAGGATCTTCA3’OVGP1PTGER1PTGER2PTGER3PTGER4PTGFR
Genes (6): OVGP1 PTGER1 PTGER2 PTGER3 PTGER4 PTGFR
